Paper: PMC10795461 (part 2 of 2)
Source: Rummagene, which extracts columns of genes from supplementary tables. Genes are given as human symbols even where the study used another organism, and not in the table's order.

Column: 12905_2024_2881_MOESM2_ESM.xlsx-TableS2-Unnamed_1
Genes (1571): ATP11A, CMC1, ANO9, ZNF337, EGR1, EBPL, PAFAH2, ZBTB4, TIPE3, SRFBP1, SULT4A1, PLEKHN1, SERPINB1, MAFF, SLAMF7, SH3RF1, FAM110A, HLA-F, CLN8, ADORA1, HLA-DOB, OSMR, TMEM145, KCNA3, WASF2, THEMIS2, RAB5C, MAP3K13, CDKL5, CAB39L, DELE1, CCDC188, MANF, SYT7, ACYP1, MAVS, MRS2, USP14, CACTIN, FZD3, HDAC10, IDUA, NEK5, PPP1R13L, AXDND1, USP2, PPP1R3C, IFT54, NLRP12, TIAM1, ERBB3, PFDN6, BCL9L, PCF11, ALDH1A2, PTPN2, HOXD9, DCTN4, SHISAL1, DMAC2, LY6H, TXLNA, GJB1, LATS2, PCDHGA9, TMEM67, KANK3, C1QL3, CACNA2D4, ZNF750, FLNB, PTGER3, CSRNP1, HMGN5, ELL, RAB42, TEX261, RPS6KA2, LY9, ANGPTL4, XKR8, CDCP1, GLRX5, GAL3ST2, SLC2A7, GPS1, SBNO2, TBC1D25, C8orf88, CCDC3, KRT4, PCDHA7, CAST, SOX30, SERPINA10, ANKRD13A, DHRS9, MET, CYP4F3, C2orf66, NR2F1, ST6GAL2, CXCL13, PGS1, MATN2, FBXO6, RALGAPB, SCN4B, FRMD8, DMWD, KATNA1, CDC20B, CR1L, IFI35, N4BP3, DSCC1, PDCD1LG2, GGCX, PXDN, DDX27, FBXL18, CKAP2, DACT3, SATL1, TRIM38, LY6D, CMTM5, SMG6, APOBEC3G, ARHGEF26, HEBP1, ADAMTSL1, HSFX2, VKORC1L1, ARVCF, CTXN2, RIMBP2, RPS12, TOP1MT, MIOS, TRIP6, GHDC, MBIP, ABCC8, CATSPER2, ST6GALNAC4, PFKL, PJA2, CTSS, STK25, SBF1, TMEM223, IRF2BPL, AMZ1, BACH1, GATA5, CWC25, RASL10A, ZNF221, TSC22D1, ZNF565, TRIM4, NFAT5, UNC5B, STX18, SPCS2, NUGGC, ITSN1, NBPF10, TSPAN7, GFPT2, PPT1, NTSR1, TENT2, ZCCHC24, SSTR1, CD79A, METTL21C, PACSIN3, CACNA1C, PLCD4, CYP8B1, NOL7, ZC3H11C, ZBED11, TGFBR2, VASP, KAT6A, SLC1A6, TPGS2, H2AC17, ELMOD3, TCTN3, NABP2, POLR1A, EGFL6, HSPG2, SVIL, PCBP1, PALM2AKAP2, MRC2, CD38, EID3, AMMECR1, PARP9, MEF2A, ITPKC, TBP, NUMBL, KCTD11, BRAF, CST4, GRAMD1A, CT45A10, ZNF165, CLDN10, NDST2, NPIPA1, ST7L, NDRG3, MIF, SULT1A2, ERVMER34-1, PEX5, SRGAP3, PFN1, CX3CR1, GLUL, DYNLT4, TBC1D5, HOXB6, SMU1, MRPS11, LAX1, CXCL11, CNTNAP1, LOC102725191, HECTD1, GALNT10, PIEZO1, RNASEL, KAZN, PRKD2, ADCY7, CRB2, CYB5D1, RELL1, CCDC9B, POM121, AGFG1, DYDC2, MITF, BLTP1, DCUN1D5, SSX1, SNED1, CARD9, ST6GALNAC6, PLCH1, WDR86, IER5L, GBP4, PLAAT2, NGFR, RPS6KA1, KCTD7, WFDC5, SHKBP1, RXRA, PLPP3, MBOAT7, TMEM134, TPRKB, SIK3, IGFBP1, CXCR5, ARAP1, DIS3L2, SNIP1, TXNIP, OSBPL5, DNAJC4, OPA3, STX12, GRAMD4, NBEAL1, HEXIM2, DUOXA2, VSTM2L, ARNT, MYBPC1, NUFIP1, GABRG1, SLC25A25, SOCS3, CENPQ, CRIP1, BEGAIN, CSPG5, CNNM4, CNPPD1, MS4A1, TMEM120A, PTGES3, CELA3B, MTCL3, KAT7, FREM2, C1QTNF1, C2orf15, TRABD2B, TNFAIP1, TSEN54, FDPS, LNPEP, MOV10, OGA, FCRLA, UCN2, ELN, IGSF21, CDADC1, SRRM3, HDDC3, PGLYRP1, IL18RAP, ATAD3B, NFIL3, MTX3, ATP5ME, ANKRD33B, HOXA6, MPRIP, LILRA5, RXFP1, QSOX2, APOL4, C2CD2, BTLA, EGFLAM, APOBEC3A, PRIM2, TNS4, COPS7A, TLX2, STAC2, PNRC1, ATP1A2, ANAPC13, TSHZ3, STX1A, KRT6C, PAK1IP1, TNFSF13B, KRT19, MRFAP1L2, FLNC, PSAP, RPL23, DLGAP1, WNT11, TMOD2, TGFBRAP1, ANXA2, DXO, TMEM196, TYW1B, CHMP3, SYNPO, POU2AF2, PPIP5K2, UST, HMCN2, TNS3, ETV7, PCDHAC2, SHF, PLA2G2D, SLC7A5, NCBP3, FBXO24, PIK3C2B, NR1D2, DDR2, NDUFV2, RBMS3, HPF1, MOG, RAPGEF3, MMP17, MCFD2, PSMA2, UTP20, RPLP0, PELI2, ADAD2, TRABD, ALKBH8, HMSD, AP2A1, RPAP1, VPS13B, PPIG, IL7R, GHRL, TMEM14B, CCDC116, RHOB, CDA, WDR37, PHF12, IGFL1, BDKRB2, ANKMY1, CTSW, SLC51A, MIDEAS, IRF4, EPPIN-WFDC6, MAP1A, PRDX5, PTPN1, CDAN1, SFRP1, MUC21, PHRF1, GRK2, PCNX3, S1PR4, CPLX1, ZSCAN16, PSME1, CLDN4, PODN, GSTZ1, TRAPPC3, EPB41L2, VHL, TBX21, TOR1B, CABP4, SCN8A, HMGXB3, CUX1, H2AC4, EEF1E1, RNF216, TNNT2, SLC12A9, ZP1, ACY3, PRSS35, TMCO6, RIPK4, APOL6, FOXP3, ADCY9, PTPRU, JUP, UQCC1, ARB2A, HDAC1, STAT4, NCLN, VPS36, GLRX, ARHGEF17, EPHA8, PELO, NPAS4, ITGA10, HTRA4, ATG7, WWP1, KCNS1, GALNT7, LMO4, DCTN6, LRRC19, SNAI1, CACYBP, CBFA2T2, ARHGAP23, FHIP2B, TIGIT, ACACB, CCL8, SMUG1, PYHIN1, SLC38A1, KMT2B, WTAP, PLEKHO2, C6orf120, DHX29, ZSCAN29, TRPV4, PLA2G15, SLC22A3, THY1, PBX2, CLPSL2, ACOT11, STKLD1, OGDHL, BICD2, CHRAC1, ANKRD39, RUNX1, GGT1, PEX3, GDPD3, AUH, ICOS, APOA5, D2HGDH, MED31, MRLN, PLEK2, VAT1, ALOX5AP, S100A2, WDR47, SLC52A3, PKP3, LAMA2, RB1, RHPN2, GRID2IP, CYP4F22, ATG9A, CDK19, WDR36, ZNF385C, KDF1, PLPPR3, ITPRIP, PODNL1, ZBTB40, ALKBH4, HSD17B11, TRIL, MAPKBP1, PDE4A, GIGYF2, HS3ST3B1, PDZD7, CD27, RAB26, RARRES1, LSM2, BMAL1, ASB6, STMN3, TUBG2, HCFC2, EIF1AX, GOLM2, TNS1, UBR1, CCL18, SUSD2, EML2, IGIP, REM2, ZNF738, CACNB1, NLGN4X, NAPA, TMC4, SHPRH, AMOTL2, LYAR, FOSL2, SP140, MACO1, SUFU, KPTN, ITPR3, ENPP7, SRMS, LSS, PET100, PIR, CXCR4, LINGO3, NYX, WNT5B, RHNO1, DAAM2, STXBP6, SNX9, GLIS2, ALDOC, TENM3, FNDC4, PYGM, XPC, NDE1, ZNF12, STRADA, SKI, NAA38, SEPTIN1, HAL, ZNF429, CD274, NDUFS5, AQP11, KIAA0319, TRAT1, SIRT2, AIM2, AHDC1, TEF, UBE2T, ZDHHC9, KATNAL1, TMCC1, TBPL1, GZMB, GPHRB, FMN1, ARHGAP19, SPOCK2, FA2H, GMPPA, ORMDL1, TSLIG3C, MYO18A, LOC102724023, METAP1D, USP33, TIMM10, PLSCR2, TCF20, CD2, PTCD1, SIX4, STK11IP, PCDHB10, NUMB, NR1D1, BCL2L14, FOXA2, PHKG2, KDM2A, ART5, C1orf115, TLL1, BFSP1, ZNF618, CCDC159, PRG2, SLX9, TMIGD3, BEX3, LMO7, UTP14C, STIMATE-MUSTN1, GALNT9, BCL2L11, H2AC12, SH2D4B, COA4, PGP, SNCA, PIGS, TMEM242, MRPL14, RANBP9, ELMO3, KRT7, TRIM8, FNDC3A, NME1, ZFYVE1, GRK7, CLEC16A, MCUR1, PYGB, CYRIA, TPCN2, TSPAN9, TEP1, MRPS15, NRGN, HSPE1, OSGIN2, MFN2, CSDC2, DNAJA1, LRP1, DNAJC19, SLC6A4, SYAP1, CCL5, NOVA2, APPL2, NOL4L, NUAK1, MAN1C1, FBXO30, TMEM43, LPO, MFAP4, NR4A1, LAMB2, ZBP1, PDE2A, OCRL, MZB1, SLC41A3, LPAR2, SLC38A4, PPP1R3B, TBC1D22A, MRPS27, CYP2U1, SOCS5, ZFYVE28, TACSTD2, JKAMP, ABHD2, BLOC1S6, TEX38, TRAF3IP2, FLII, ZSWIM4, PKD1, TTC21B, BTN3A3, ICOSLG, DCP2, FBXO17, SUPT5H, ACE2, EP400, STARD9, LPIN3, PSMG2, HERPUD2, ZBTB16, PLA2R1, CLCN6, PXN, RNF175, WBP1L, ITLN1, EIF3L, SPTAN1, PCNX1, TDP2, COMMD4, KIAA0319L, COL8A2, UBE3B, CSNK1G3, FKBPL, PNPLA5, LMOD1, FLG2, PDE7B, SAA2-SAA4, ZNF676, FMO2, PRDM2, SNX33, C19orf25, APMAP, MSLN, SSH3, DENND1A, PI4K2B, THOC1, IFI6, SLC12A7, RBM14-RBM4, CASP5, TBC1D20, SARM1, ATP6V1B2, ZNF729, ZMYM5, TRMT112, PI3, SCAMP1, PNPLA7, ZSCAN1, AKAP19, LOC128966744, HSD17B2, DTX1, TMEM91, PITPNM1, HPCAL4, AHRR, MCEMP1, ULBP1, MFSD12, CAAP1, WNK1, SDF2L1, CD8A, TEKT2, C1orf87, DGLUCY, CTSD, FHIP1A, PLIN2, MPHOSPH6, PDP1, TIMM8B, LRRC17, STXBP1, ZNF875, ZNF335, SPATA31H1, HSPA2, SLC25A52, DHFR2, SMAD7, ACAP1, ANKZF1, ABTB1, DPY30, DNPH1, MIGA2, FLOT1, ME1, FOXK1, RAMP1, ELP1, BET1L, DEMA1, FBXO27, LPCAT4, MGAM, HSPB7, RASAL1, NARS2, OAZ2, RBAK, CSTA, CPZ, CD3E, LMTK2, POFUT2, OPHN1, STAC, GRWD1, LRRC7, SH2D1A, PLEKHH3, REPS2, DVL1, ELF3, STMP1, GGN, LAYN, CNPY2, GMPR, EIF3G, INPPL1, IPO11, LILRA2, SCX, NDUFA5, MICU2, CLTRN, GSK3B, CIZ1, CT45A1, NXT2, NAAA, TREM1, M6PR, ARHGDIG, NPFFR2, STARD13, LAMTOR5, TMEM127, MAP2K3, SIPA1L2, ERBB2, KMT2C, SCN1B, SHISAL2A, PLXNA1, DOT1L, TAF11, GBF1, CRIM1, MRPS31, KLF13, PRSS16, PTK6, CRY2, FAM53C, ANXA6, MORC2, CDSN, ARHGAP6, APOLD1, ZNF79, HIF1AN, DNM3, ARRDC3, PLOD3, HCAR2, KLK4, NKPD1, GPAT4, MYH2, CRHR1, MEA1, INSYN2A, PIP4K2B, TULP4, PLEKHG4, CBLC, SASH1, RFX1, ZDHHC19, SLC8B1, ANXA4, PABPC3, HINT2, SMARCE1, GLUD1, BLTP2, TMEM44, NCOR2, KLK10, SPSB1, HDAC5, AUTS2, SELENOH, LDLR, ZDHHC8, C17orf113, ADAMTS1, TGOLN2, PCDHB12, PIN1, APOBEC3C, AKAP12, PLAAT4, NDNF, AKT2, ELK3, CDKL4, FOS, SPTBN2, CMC4, MBP, LAMP2, SLC27A4, CD40LG, SIGMAR1, MYOM2, HPS1, PHACTR3, PMP2, RELL2, CEACAM1, EMC9, WARS1, CLPS, PPIP5K1, NUP35, FNIP1, DDRGK1, SLC44A1, FSCN2, VNN1, C2CD5, IER3IP1, KLHL21, LTV1, TRPM2, HHIPL1, SERTAD2, DCTN1, CAT, KRT78, NLRC5, TSNAX, RASSF8, NCS1, NCOA3, NEK6, ADAM8, MAFK, PPP3CA, VPS29, SRGAP2B, CNTNAP4, SMIM10L1, ACSM3, SMIM10, C5orf15, GPC1, NUCB1, JAK1, DISP2, ZNF81, SH3KBP1, NPIPB2, SLC1A5, CSNK1E, B4GALT7, CFAP119, STK39, BAIAP2, FATE1, SLC9A1, SAGE1, PRR12, USP35, NUCB2, MATK, PSMB9, ETV6, ZNF407, POLDIP3, BCL2L2, ITGA3, LRP10, DAGLB, PPFIA1, PREB, BCAT1, MCM3AP, SNRPA1, HS6ST3, SNX30, CHD9, EEIG1, SRL, LCA5L, FCRL5, PTDSS2, YEATS4, ABCA13, KIFC3, TFE3, MRPL55, ZDHHC7, TMEM258, EEF2, APOO, LYNX1, MYO5A, HS3ST3A1, DMRTB1, UBE2H, SPMIP9, NDUFB6, TEC, HOXA13, COL16A1, BLOC1S1, ATP5MC1, GNLY, KNCN, PMVK, GRB7, PLEKHG3, CCDC142, TAF9B, CCDC28A, YAE1, SLC7A11, ZNF148, INTS1, SELL, APC2, ATP8B3, AP3D1, TCEAL9, KRTCAP3, GBGT1, ARRDC2, ATP1A4, C17orf100, ONECUT1, NBPF14, VSIR, CPS1, PDE1B, AKAP11, NEDD8-MDP1, TBC1D2B, CSNK2B, TAP1, TNFRSF13B, CEP120, PCNT, TBX20, ZNF574, FPR1, NOTCH2NLA, SLC39A14, GPR37, NUFIP2, PC, ZNF726, TIMM23, EPB41L1, SLC4A11, MCL1, DERL2, LEPR, ASL, IGLON5, KIF26A, HRH3, MUSTN1, IGF2, RNPEPL1, RBX1, TXNDC17, FCRL3, PFKFB2, BRPF1, TRAPPC2, TMEM254, RAI1, PINK1, SSBP1, EPS8, PLXNB2, NRG4, PTCH1, ADORA2B, SLC46A2, EIF4H, AGAP1, ISG20, AARSD1, WDR41, CXCL9, WDR4, SPRED3, CERK, MEOX2, LBX2, SMIM47, EOMES, MTREX, NADK2, LRRC32, TLR5, CWC15, RSAD1, GPR171, STAU2, FBXO5, ERC1, CLTCL1, KCNG3, FGF13, CD48, RHBDL1, PGLYRP2, CCNH, BCAS2, DTWD2, IL1B, SWSAP1, NEURL4, TMEM181, EXD2, FCRL2, ATF3, ARHGAP1, TTC7A, RAB11FIP5, JADE2, KDM3A, SLC17A7, PRR5, ALG11, KIZ, ZNF585B, VWF, TAB2, CST9, TMEM106C, CGB7, UBE2G2, ZER1, FAM227B, KLF10, CCNDBP1, TMEM151A, ACOT13, SH3BP2, CRLF1, JRK, HLA-B, FOXI2, KLRC2, GCC1, ZFC3H1, IGFBP4, IFNG, LIPM, GPR146, GBP5, MTA1, ITGB5, IRGQ, LSR, UGT8, FOXP2, AP3B1, CDC14B, TAB1, MYC, GPAT2, RARS2, IGFLR1, GPC3, NDST1, MXRA8, MTMR1, LYPD6, PLEKHM3, SON, TCHH, NDUFB4, ASB2, EIF1, AFDN, PCDHGB3, MAP4K2, EFNA5, EXOC6B, HMBS, IFI27L1, ICAM5, DUOX1, LRRC4B, FOXO1, SPINK13, VWA8, EIF4G3, CCDC160, CDK5, HERC1, MINK1, WNT9A, XNDC1N, SSH1, CRYAB, SLPI, CST2, TXK, JUNB, MTCL2, CDC7, MYPN, SNRPD1, NAV1, PSMA5, KIF5A, PER1, RCE1, TAX1BP3, IL32, ZNF831, PKNOX1, WDFY2, PTTG1IP, GPR27, TMEM45A, LMTK3, SNX19, RPL3, ILDR2, P2RX6, JMY, RPS2, UQCC2, GBP1, PLEKHM2, SEC14L5, KCNE2, HADHA, BATF2, UBR5, ITFG2, CD80, LTK, EPHB6, LOXL4, RBP3, PCDHB6, TNFSF11, KLHL36, SLAMF1, APAF1, SUSD3, TFCP2L1, HSBP1, CDC42BPG, ACAD10, LYVE1, EIF4E3, MAP7D1, ADGRE3, LTO1, ANGPT4, TP53BP2, REPS1, MUC4, PARD3, EXOSC4, FAM120B, SETDB2, ALOX15, CRY1, ZNF365, LRTM2, PRDX4, CYP2F1, BHLHE40, TTBK2, ZNF316, GRIP1, FOXJ2, KIAA1614, ANP32D, FBXL20, ZNF608, AHNAK2, PTRH1, DHRS7, ZNF487, RUSC2, CAB39, UBE2L6, TCIRG1, ARHGAP20, SSBP2, EPHA4, PHETA1, ATN1, SULT2B1, CCR7, ZNF711, AP5B1, PDZD11, UBD, GTF2F2, FAM133A, PLCB3, NKD1, RETREG3, GDF6, IL2RG, PTH1R, VSX1, CCDC9, ARMH3, CASTOR2, TUBB6, IFNL4, TM7SF3, RTL8A, CD93, SCNN1A, VPS39, DPP7, DLG5, LNX2, PIP4P1, VGLL4, ZFP36L1, NNAT, NDUFS8, SLC25A30, SPATA31F1, NLRP4, BRD1, HEATR5B, BICDL2, FSTL3, FXYD5, SORCS2, TAF13, SUCLA2, HSP90AB1, CHKA, KLK3, NANP, PGAP3, URI1, ETF1, ATP1A3, CD3G, KIF26B, WDR55, SERPINI2, EZH1, TRAK1, PIK3C2G, ARID1B, ATOH7, MLLT6, CUEDC1, SEC24C, CACNG6, TZMP1, KRT13, PIANP, RELB, RLN2, TLDC2, FRAT1, EMP1, POLL, URB1, CERCAM, SLC12A1, ZHX3, BACH2, C11orf42, RGL1, CTDSP1, SUGT1, PCDHB13, ANKS6, HIPK4, CGN, AHNAK, GIGYF1, SPEN, TPM3, ECE1, CYBRD1, TMEM248, DLEU7, ARHGEF10L, DNAJC5, CCR1, LAMP1, KLHL14, KCNT1, IDO1, PRSS2, KMT2A, CLUH, HSPB2, LTA, TMSB10, OGN, TLCD3B, LUZP1, BICRA, SHMT2, POLDIP2, PIP5K1C, MYO9A, GADD45B, MADCAM1, TM9SF3, PPP6R3, GIT2, ATP1B2, GOLGB1, FRMPD1, TFEB, MAGOHB, ZMYM2, SH3PXD2A, SIK2, GNPTAB, ZNF846, AAK1, FCGBP, ACSM1, TSTD3P, RPL7, HIVEP2, CXorf65, ADH1C, SYDE1, UNC5C, NTF4, ZNF106, ETS2, SLC9B2, CCDC80, TSC22D4, MRPL2, CIMIP2B, RAB7B, EPHA2, MVK, DHRS4L2, CTNS, MYO1D, ZNF99, RNF148, ILK, PPL, IFNB1, FBP2, CELSR1, MAP3K4, TP53BP1, PPWD1, PTCD2, SLC22A2, ZFP36, TBC1D2, SCAND1, CTIF, CA1, ANO6, H2BC15, BTN1A1, CLEC5A, ZBED6, PFN3, ZNF609, RLF, GMNN, ZFP57, CEBPD, AADAC, OR2I1, RIN2, LIPI, SFXN3, KLF16, NTN5, TEAD1, SCN7A, ITPR1, GMCL2, EIF3D, NT5DC3, TFB1M, ZNF32, OAZ3, PEX11B, TIFAB, ANO7, LTA4H, TPT1, TREM2, CCL19, WFDC12, ZNF41, BPHL, SLC48A1, BLCAP, AWAT1, ZNF638, SLAMF6, MAGIX, PSMA4, HGD, HPDL, LRFN1, TOM1L2, AP1S2

Column: 12905_2024_2881_MOESM3_ESM.xlsx-table_S3_Immune_Genes-Table_S3_2483_Immune_genes_from_the_ImmPort_database
Genes (1376): IKBKE, SH2D1A, CD79A, CBLC, SRC, CDH1, ZYX, IFNA14, TNFRSF10D, NRG2, CD72, MYDGF, CASP3, NR1I3, SCTR, FABP7, LCN12, PTH, ESR1, LTB4R2, CRABP2, TOR2A, HLA-F, AGT, CTSS, APOM, GDF5, SLPI, RETN, SEMA5B, LALBA, FGF17, NRG3, RBP4, INS-IGF2, CELA1, CXCR2, WFIKKN1, FCGR3A, DEFB103B, GDF6, PLTP, IFNA16, IKBKG, CYSLTR2, IL5, PAEP, TNF, IL20RA, SP1, TNFSF9, QRFP, VIPR2, TLR1, DUOX2, CGB2, NCK1, FGA, CMTM2, TXK, AGTR2, DEFB126, FSHB, IL12RB2, CSHL1, IL27RA, TNFRSF13B, PDIA2, IFNA5, ACO1, KIR2DL3, IL1RN, TNFRSF1B, AP3B1, FGF8, CXCL6, UCN2, NR1H4, SLIT2, TMSB15A, MPO, CIITA, NCR1, IL7, THPO, TNFSF15, RAET1G, FABP9, PTGDR, CHGB, TLR4, CRHR1, DEFB134, TAP1, TNFRSF19, PML, GRB2, ESM1, XCL2, CSH2, CYLD, NUDT6, CCL22, EPO, PTGS2, AVPR1B, UCN, SPP1, RXRG, GNAI1, FGF1, FOS, NGF, RASGRP1, ADIPOQ, TLR3, ITGAL, IFNGR2, OSTN, CCL3L1, NR1H2, NFKBIB, RXFP1, BMP5, ADM, FGF6, AVPR1A, INSR, ANGPTL1, PLXND1, NCOR2, ACKR1, IL13RA1, MAP3K8, IL31, CRH, IL12RB1, ESRRA, OAS1, AVP, KLRD1, TANK, IL20RB, LGR6, HLA-DOB, CSF1, GHRHR, TRIM22, TXLNA, HRAS, ICOS, ARRB1, MANF, CTSL, HLA-DPA1, MICB, OASL, CD4, LGMN, GRP, CXCL5, RABEP1, IFNW1, FABP4, LTBP2, IL36A, PDYN, FCER1G, FLT1, CSF2RA, IGK, DEFB130A, IFNLR1, INSL4, KLRC2, RNASE7, IL36R, CCR1, DEFB131B, FABP3, ITGB2, OXT, IGF1, PTHLH, CRHR2, ROBO3, B2M, TGFA, ISG20, IL27, LEP, FGFR3, NOD1, CRABP1, KLRC4, NODAL, EDNRB, GHR, MSR1, FCGR2B, FABP5, HTR3C, UBR1, DEFA1B, ILK, SOS1, PROCR, IL20, RHOA, SEM1, IL6R, NCK2, OSM, GBP2, PRKCA, TEK, OPRD1, MBL2, TINAGL1, IREB2, C3, PIK3CA, SEMA3F, EPGN, TRIM5, DEFB104B, PDGFD, PRKCB, HTN1, HLA-DQA2, DEFB121, IL2RA, THRA, KIR2DL4, IL18, KL, GRAP2, TNFRSF18, TNFRSF11A, IFNA2, PSMD4, HLA-DMA, EREG, HSPA2, IFITM1, PTGER2, A2M, HDAC1, DEFB118, CTF1, DEFB136, IL33, CTSE, RSAD2, PLXNA3, IL19, CMTM3, PPP3CA, PRLR, PLXNB2, HLA-DRB1, CSPG5, KIR2DS5, TRGC1, CETP, MUC4, IL17RB, SEMA3G, IFIH1, GCGR, SCG2, SEMA7A, C8G, PPARG, BLNK, IFNB1, CRIPTO3, KIR3DL2, PSMD14, SHC3, CCR5, PDK1, NFATC3, POMC, EPPIN, CD1A, C5, PTPRC, HCST, EDN2, CD8B, FGFR1, PIK3CD, EGFR, CXCR6, PTK2B, CYSLTR1, LHCGR, BRD8, GAL, CXCL2, MX1, DES, CD28, PDGFB, DLL4, PI15, GFAP, SERPIND1, IL18R1, REG1A, IL13RA2, BMPR2, ELAVL1, FGF4, BMPR1B, GPI, ARTN, INS, FAM3C, LTB, DEFB116, RIGI, FCGR3B, ULBP2, CXCL3, CCL4L1, NOS2, TMSB15B, CCN1, GPHB5, TLR2, PRF1, NOD2, FGF18, RAC3, TAP2, MTNR1A, GNRHR, SEMA4G, CX3CL1, CSRP1, INHA, RAET1L, MX2, PCSK2, PTH1R, AMH, CD40, GSK3B, NR1D2, C5AR2, JAG1, CRIPTO, TNFSF8, NTF4, HTR3D, BTC, BPIFB2, FABP12, DEFB4B, DKK1, DEFB131A, APOD, CCL28, HSP90AA1, TPM2, TAPBPL, IFNE, CMTM1, PROK1, HRG, INHBC, PTH2R, NFYA, TCHHL1, CD86, RBP7, APOBEC3G, S100A7, CMTM7, SEMG1, IL3, IAPP, KIR3DL3, SEMA6B, MASP2, JUND, PSME2, CR2, BACH2, CXCL11, RLN2, ADIPOR2, AEN, LGR5, ORM2, S100A12, PLCG2, DEFA1, IL25, IFNL3, MC1R, PAK1, MLNR, HSPA1A, THBS1, FGF20, FGF10, KLRC1, IGL, MET, NCR2, TK2, IL1R1, IL22RA2, NR0B1, SOCS3, NAMPT, SERPINA3, PPP3CB, LCN8, EED, BPIFC, S100A10, HLA-DPB1, IL6ST, GDF15, HLA-DMB, PLXNA2, FAM3D, NPY, STAB2, IL1B, CCL26, VCAM1, FABP6, ADAR, BPIFA3, LHB, HJV, GALR2, FYN, CCL18, CARD11, IL22RA1, HLA-C, CSF2, NFKB1, FGF13, LECT2, GUCA2A, IDO1, HSP90AB1, S100A14, PTGFR, EPOR, VIPR1, ROBO2, RAC2, HLA-DRB4, NLRX1, WNT5A, VEGFC, PSMD11, CHIT1, ACVR2A, KITLG, NR3C1, PAK3, ERAP1, PMP2, FGFR4, ADRM1, OSMR, ZAP70, LPA, DEFB105B, F2R, MTNR1B, CXCL12, SEMA4F, FGF16, S100A16, AMHR2, IRF3, TNFSF4, DEFB105A, CCR4, TGFBR1, APOBEC3H, LMBR1, TMSB10, LTB4R, LCN9, SEMA3A, ERAP2, CSF1R, LOC102723407, NDP, MC3R, FGF9, BMP7, CDNF, CCN2, CCL8, CXCL10, PPP4C, FGF19, SBDS, AGTR1, PLXNB3, SEMA4A, SDC3, MMP9, LIFR, PSMD7, MPL, TNC, SEMA4D, NR0B2, SSTR2, PTAFR, ARG2, NTF3, MAPK3, NR5A1, ANGPTL6, NR2F6, CD48, IL12A, TNFRSF10C, HLA-DQA1, MLN, PGR, HSPA4, BPHL, HLA-B, TUBB3, BMP6, SYK, HLA-G, UBXN1, RELA, TAFA1, LYN, BMP2, TEC, OBP2A, CSK, CTSG, ROBO1, PMCH, NR2C1, NPR1, DEFB128, KLRC3, IGF1R, SH3BP2, PLAU, CMA1, S100A8, IL7R, FGF5, NR2E1, ICAM1, CD247, CCK, PIK3R1, PGF, ACVRL1, ABCC4, SEPTIN7, CCL5, IL3RA, TAC1, GPR32, PYY, PTGER4, GH1, CRLF1, FAM3B, NRAS, KIR2DS1, PF4, CMTM5, MASP1, LTBP3, STAT3, PTN, IL17A, S100A3, PAK4, IFNA4, TNFRSF10A, NR3C2, IL21, OGN, DCK, PRKCQ, ISG20L2, GAST, ANGPT1, PTPN6, KCNH2, KIR2DS3, IKBKB, NCR3, IFI30, LCK, SH2D1B, GLP2R, SEMA3B, IL11RA, PPIA, NMBR, CCR9, MAP2K1, GPR33, AKT3, FLT4, OPRK1, IFNG, CXCL14, TYK2, RNASE3, TRAF3, DHX58, IFNA7, IL36G, GDF9, CALR, SCT, SEMG2, NFKBIE, CXCL9, NR2F2, IFNK, LTBP4, IL37, CCL3L3, DEFB129, CCL11, MIF, S100G, COLEC12, CCL15, EDNRA, PSMC6, PRLHR, RXRB, CSH1, KRAS, ZC3HAV1, FPR2, IL31RA, COLEC10, ITK, BMP15, GRK2, ALB, SCGB3A1, NMB, BST2, TG, LGR4, AKT1, LRSAM1, KIR3DL1, IL34, IGF2, GPHA2, CD8A, CCN3, TMPRSS6, NR1H3, NOX1, VAV2, GDF1, NR4A3, IL4R, TNFRSF17, PTGDR2, CDK4, DEFA6, CCR8, IL2RB, IL10, CCL21, LBP, MMP12, BPIFA1, MAPT, VEGFA, NFATC2, CXCR3, S100A1, NR4A2, AGRP, CD209, CGB1, HNF4G, CCL16, HTR3A, SLC29A3, STC2, CCR10, AHNAK, FGF11, SFTPA1, IL17B, IL11, SEMA3C, SORT1, PSMD2, PTGDS, CGB7, SPAG11B, SKIC2, SFTPA2, PTK2, IFNA6, NFKBIZ, PIK3CB, IRF9, AQP9, CGB3, SAA2, MIA, IL32, SDC1, CXCL13, GCG, DEFB130B, ORM1, CMTM6, RFXANK, ADRB1, ANXA6, NTS, UNC93B1, CCL25, ANGPTL3, ADCYAP1R1, TNFRSF11B, AMBN, ADM2, R3HDML, DEFB107B, CHUK, NDRG1, INSL3, NFKBIA, CER1, AVPR2, IL17F, DEFB107A, ARAF, RORC, ELANE, NR4A1, S100A11, MC2R, CSF2RB, BPI, IRF5, AIMP1, S100A5, KIR2DS4, CCR3, ANGPTL7, PSMD6, PENK, FGF2, SLURP1, APLN, SLC10A2, MAPK14, BCL10, SYTL1, PGC, IL22, TNFRSF1A, CXCR5, PTH2, CANX, DEFB135, EGF, PF4V1, MALT1, IL17D, S100A13, CD3G, CMTM8, SLC11A1, STING1, IL36RN, CD22, RLN3, HLA-DRB5, KLKB1, IL9R, TNFSF14, AR, RARG, SLIT1, DEFB119, CCL2, CRLF3, PLXNB1, MICA, TBK1, FSHR, TAFA3, C3AR1, CD3D, JUN, BPIFA2, CHGA, OSGIN1, IL24, HCK, JAK2, RFX5, MAPK1, PPARA, MR1, IL6, MAPK8, CMKLR1, GDNF, HSPA1B, BTK, PLA2G2A, CLEC4M, RETNLB, HSPA8, NR2F1, KLRK1, CRP, CSF3R, BECN1, VIP, TNFRSF13C, PRDX1, AZU1, MDK, PGLYRP3, AMELX, MSTN, RLN1, KIR2DL5A, CALCRL, RBP2, CRIM1, PRDX2, NRTN, PRTN3, LCN6, NPFF, BMP8A, XCL1, LYZ, NOX3, S100A2, ANGPT4, MUC5AC, ISG15, GMFB, IGF2R, LEPR, CALCR, BDNF, PPY, NEDD4, FAS, TMSB4X, ULBP3, SOS2, CCR7, KNG1, HTR1A, NFYB, TAFA2, PRL, ZC3HAV1L, SEMA6C, IFNGR1, IL12B, REG3G, RORA, NPPB, BMPR1A, MAVS, SLC40A1, CAMP, TMSB4Y, CREB1, IL1A, SSTR5, GPR17, NR6A1, IL17RE, SEMA4C, SST, CALCA, PLAUR, HLA-A, CHP2, GDF3, FCN2, CYBB, HSPA6, WFDC2, GMFG, TGFB3, TACR1, EIF2AK2, BMP10, OXTR, NR1I2, LANCL1, CX3CR1, DEFA4, STC1, CD1C, BPIFB4, TRH, LCNL1, CTSB, NFATC4, TNFAIP3, TFR2, NR2C2, PDGFA, CTLA4, DEFB112, NOS1, GIPR, CCL20, LTA, SHC4, UCN3, VGF, DDX17, RABEP2, SLC22A17, DEFB125, DEFB106B, HTR3B, TGFB1, UMODL1, SEMA6D, GNRH2, DUOX1, NPPC, ICAM2, ECPAS, GH2, KDR, PGRMC2, HMGB1, CGB5, DMBT1, TNFRSF9, CCL24, FGF3, MARCO, PSMD3, TNFSF18, PIK3R3, S1PR1, ENDOU, ANGPTL4, CCL19, FGR, MAP2K2, IL23A, TRPC4AP, ECD, GREM2, RFXAP, TNFRSF4, LCP2, PPBP, FGF23, IL38, PLAAT4, PLCG1, PSMC4, IL33R, GDF7, GHSR, DEFB108B, ADRB2, IL17RC, GHRL, CMTM4, GHRH, ESR2, GDF2, INPP5D, PTGER3, GPER1, LTF, SSTR1, PSPN, NOX5, SDC2, DEFB123, IL17C, NENF, CORT, PDGFRB, HLA-E, GKN1, PROC, FGF22, CD1B, CXCR1, PLSCR1, ACVR1C, CD81, PDF, CD74, SEMA5A, INHBB, TNFRSF10B, CCR6, HTN3, VTN, LEFTY2, ACTA1, PSMC3, PSMC5, S100P, IL2RG, TPT1, GRN, NRP1, DEFA5, RAF1, CALCB, TAFA5, TNFRSF25, BRAF, PPARD, GIP, CGB8, PGLYRP1, CCL14, PAK6, PSMD8, DEFB114, PGLYRP2, PDGFRA, TRIM27, THRB, PDCD1, NPR3, HSPA1L, NRG1, MCHR1, APOBEC3C, RARA, NR2E3, HLA-DOA, XCR1, CST4, NFAT5, ACTG1, VIM, IL10RA, IFNA13, PSMD13, ELN, CCL17, GZMB, LIF, TLR8, CD1E, TCF7L2, BMP1, LMBR1L, JAG2, KIR2DL1, IL18RAP, IFNAR1, DEFB4A, IL17RA, GNLY, EBI3, NGFR, PDIA3, TNFSF11, ADIPOR1, GDF11, SHC1, DEFB127, LOC102724971, RXRA, EDN3, FGF12, RNASEL, MC4R, TNFSF12, DCD, ESRRB, OLR1, FLT3LG, ACVR2B, PAK5, CLCF1, JAK1, APLNR, IL15, IL15RA, ITGAV, BPIFB3, DAXX, SEMA3D, F2RL1, FGF7, TNFSF10, IL9, ENG, NRP2, PLXNC1, FPR1, TYROBP, CCL23, CRLF2, VAV1, HLA-DQB1, PRKCG, FASLG, IL23R, FABP2, CD3E, CHP1, TSLP, RARB, ANGPTL2, SEMA4B, INSL6, DEFB113, CD19, BMP4, CCL4, IL5RA, NR5A2, CCL13, APOBEC3F, DEFB132, TAPBP, IFNAR2, CDC42, HDGFL3, NPPA, BPIFB1, OPRM1, ULBP1, PIK3R2, BMP3, CD70, PPP3R2, PSMD5, TNFRSF12A, APOH, IFNA10, PSME3, PNOC, AZGP1, INHBA, HBEGF, STAT1, PLXNA1, AKT2, TIE1, TFRC, RBP1, GLP1R, RELB, SPAG11A, S100A7A, PRLH, RNASE2, CCRL2, S100A6, IFNA21, DEFB124, LCN15, CD40LG, LEFTY1, HMOX1, FCGRT, ANGPTL5, DEFB106A, ACVR1B, VEGFB, SEMA6A, BIRC5, PTX3, HSPA5, TLR7, LCN1, APOBEC3A, SEMA3E, TNFRSF14, NR1D1, EDN1, DEFB104A, IFNL2, IL10RB, OGFR, CBLB, PIK3CG, PLXNA4, HFE, OPRL1, CKLF, GREM1, NRG4, PIK3R5, PCSK1, ACKR3, TGFBR3, TKFC, LTBR, IFNL1, HTR3E, FURIN, SHC2, TNFSF13B, ADA2, GALR3, IFNA17, CCL3, ACKR2, TSHB, OBP2B, SAA1, SFTPD, HGF, CD14, FGF14, CACYBP, DEFB103A, HLA-DRB3, IL13, CXCL1, IRF1, CXCR4, S1PR2, HLA-DRA, LACRT, RAET1E, CAT, FGFRL1, CNTF, HDGF, RAC1, UTS2B, CCL7, NOX4, VDR, IL1R2, INSL5, CD1D, PDGFC, CD320, S100B, PSMC1, AGER, ESRRG, PSMB8, HNF4A, TSHR, IFNA1, IL16, FLT3, RXFP3, DEFB1, CD79B, IGH, TNFRSF6B, PPP3CC, IL26, PSMD10, LILRB3, BPIFB6, CXCL17, PPP3R1, FIGNL2, S100A9, LEAP2, IL4, PDGFRL, MCHR2, TYMP, VEGFD, GNRH1, TAFA4, TGFBR2, KIR2DL2, CD244, NEO1, DEFB115, BMP8B, LIMS1, DEFB110, PTPN11, CCL1, PI3, CXCL16, SDC4, CLDN4, SECTM1, PAK2, INHBE, FGFR2, IL1RAP, LRP1, IL2, BCL3, HAMP, GALP, IL36B, IFNA8, TGFB2, C5AR1, DEFA3, CLEC11A, MAP3K14, LAT, CSF3, PSMC2, SOCS1, PTGER1, PSMD1, TNFRSF8, CBL, TNFRSF21, ACKR4, TRHR, BID, RXFP2, VAV3, RASGRP3, UTS2, SOD1, CCL4L2, PSME1, CXCL8, ANOS1, TNFSF13, SPINK5, IRF7, LTBP1, PROK2, IL21R, LCN2, NFATC1, PGLYRP4, RORB, CGA, S100Z, LCN10, CNTFR, NFYC, GDF10, FGF21, CCL27, AREG, IL17RD, RBP5
